Paper: PMC8239176
Source: Rummagene, which extracts columns of genes from supplementary tables. Genes are given as human symbols even where the study used another organism, and not in the table's order.

Column: Table_1.XLSX-Sheet2-Unnamed_1
Caption: valuable information about which factors play a role in neuronal mRNA transport (Figure 1A, **Supplementary Table 1**)  Click here for additional data file
Genes (14): FMR1 KLC1 TARDBP STAU2 FXR1 STAU1 APC FXR2 SFPQ NXF2 KIFAP3 ZBP1 SSB KLC2
